Gene lists read by software from the paper's tables and supplementary files (Rummagene). Names were converted to human gene symbols, whatever the organism studied; row order is not kept.

Genes (6): SDCBP, CRYBG1, DENND2B, MMP11, CD82, ST7
Column: 12906_2016_1102_MOESM2_ESM.docx-0-statement

Paper: PMC4847196
